Paper: PMC7127612
Source: Rummagene, which extracts columns of genes from supplementary tables. Genes are given as human symbols even where the study used another organism, and not in the table's order.

Column: main.nxml--Affected_gene
Caption: To date more than 30 mouse loci (Table 1) and many fewer human genes (**Table 2**)  Host genes primarily associated with susceptibility to viral infections in humansaCCR5CCR2CXCL12 3′UTRMBL2IL10 promoterTNF-α promoterVDRSH2D1A
Genes (6): SH2D1A, CXCL12, CCR2, CCR5, MBL2, VDR
